Paper: PMC7334222
Source: Rummagene, which extracts columns of genes from supplementary tables. Genes are given as human symbols even where the study used another organism, and not in the table's order.

Column: 42003_2020_1067_MOESM3_ESM.xlsx-Fig_4-qPCR; 42003_2020_1067_MOESM3_ESM.xlsx-Fig_4-Unnamed_27
Caption: Genome-wide maps of chromatin state in mouse B**1**  Supplementary Data 1
Genes (23): BABAM2, BCAT1, BCL6, BPTF, CACYBP, CCN2, CDC14A, CDH2, GAPDH, GPR137B, HGF, JAK1, KCNN4, LIF, MEMO1, MITF, NT5C2, PDE4D, PRDM14, RARS1, SHC4, SOX11, TOP1
